Paper: PMC6085716
Gene lists read by software from the paper's tables and supplementary files (Rummagene). Names were converted to human gene symbols, whatever the organism studied; row order is not kept.

Column: 13075_2018_1666_MOESM1_ESM.docx-0-Cytokine; 13075_2018_Article_1666.nxml--Unnamed_0
Caption: A total of 96 patients with SLE and **1**  Table S1. Cytokine expression in patients with SLE measured using high-sensitivity bead array. Table S2. Cytokine levels over time in patients with stable SLE. Table S3. Association between SLE clinical features and CXCL10 and CXCL13 levels. (DOCX 9 kb)
Genes (7): CCL2, CXCL10, CXCL13, IL10, IL17A, IL18, PTX3

Column: 13075_2018_1666_MOESM1_ESM.docx-1-Cytokine
Genes (6): CCL2, CXCL10, CXCL13, IL10, IL17A, IL18
